Paper: PMC11737797
Source: Rummagene, which extracts columns of genes from supplementary tables. Genes are given as human symbols even where the study used another organism, and not in the table's order.

Column: pone.0317033.s002.xlsx-high_serial_S2_viral_load_p01-Unnamed_2
Genes (421): ABCF2 ABI1 ACAA1 ACAT1 ACD ACTMAP ADAMTSL5 ADAR ADRB2 AEN AIM2 AIMP2 ALDH1L1 ALOX5AP AMER2 AMOTL2 AMY1C AOC2 APOBEC3A APOBEC3B APOBEC3G APOL1 APOL2 APOL6 ARFGAP2 ARHGAP28 ARHGEF33 ARID4B ARID5B ARL11 ARL5A ARMC12 ARMCX1 ASTL AVPI1 B2M BAK1 BCL9 BOD1L2 BRSK1 BST2 BTLA BTN2A1 C1QA C1QB C1QC C4A C6orf120 CALHM6 CASP1 CASP8 CCDC175 CCDC194 CCL2 CCL3 CCL4 CCL8 CCND3 CCR1 CD300E CD320 CD38 CD53 CD8A CEP72 CFB CFHR2 CHMP5 CLIC4 CMPK2 CNGA4 CNN2 CNP CNTFR CSF1R CT47B1 CTAGE4 CTCFL CTSZ CX3CL1 CXCL10 CXCL11 CXCL16 CXCL9 CXorf49B DAXX DAZAP1 DCAF7 DCLK3 DDIT3 DDX60 DENND2D DHX58 DIP2C DOP1A DRG1 DTX3L DUOXA2 DUSP7 DUSP8 EGR1 EHD4 EIF2AK2 ENDOU EPM2AIP1 EPSTI1 ETS2 ETV7 FAAP24 FATE1 FCER1G FCN1 FERMT3 FGD2 FGF7 FGL1 FNDC3A FST FUT9 FYTTD1 GABRA2 GABRA4 GBP1 GBP2 GBP4 GBP5 GDNF GFUS GIMAP7 GLRX GMPR GPC6 GPRIN1 GSX2 GTPBP1 H2BC21 H3C13 H4C15 H4C4 HCAR2 HELZ2 HERC5 HERC6 HESX1 HIVEP2 HLA-F HNRNPDL HNRNPF HSH2D IDO1 IER5 IFI16 IFI27 IFI30 IFI35 IFI44 IFI44L IFI6 IFIH1 IFIT1 IFIT2 IFIT3 IFIT5 IFITM1 IFITM3 IFNA1 IFNL1 IFNL2 IGFN1 IL11RA IL1RN IL4I1 IL6R INO80E IRAK2 IRF1 IRF2 IRF6 IRF7 IRX3 ISG15 ISG20 ITGA11 ITPRIPL1 ITSN1 JADE2 JUN KCNJ6 KCNK5 KCNK7 KPTN KYNU LAG3 LAMP3 LAP3 LGALS9 LGMN LHX5 LILRB2 LMNB1 LMO2 LMO4 LPAR6 LPIN2 LRRC19 LRTM3 LSM12 MAGEB6 MAPKAPK2 MARCKS MARK2 MED18 MESD MGAT2 MGAT3 MIA MICB MLN MLX MMP13 MMP16 MPEG1 MTA3 MUC15 MX1 MX2 MYD88 MYL9 NABP1 NALF1 NCOA7 NEFM NLGN1 NMI NOSIP NR2F1 NR3C1 NR4A3 NT5C3A NUB1 NUDT17 NUDT9 NUP93 NUPR1 OAF OAS1 OAS2 OAS3 OASL OGFR OPN1SW OPRD1 OPTN OR10X1 OR2A5 OR2T12 OR4A16 OR4C12 OR8U1 OTOF P2RX2 PAN2 PARP12 PARP14 PARP9 PBLD PCGF5 PDE11A PDIA3 PHRF1 PI16 PIK3AP1 PLA2G1B PLAAT2 PLEK2 PLEKHA4 PLSCR1 PPA1 PPM1K PPP2R1A PRAMEF14 PRELP PRKD2 PSMA6 PSMB8 PSMB9 PSMC3 PSME2 RAB29 RAB39A RAB8B RAET1G RANGAP1 RASD1 RASGEF1B RBCK1 RBMS2 RGL1 RHOG RHOQ RHOU RIGI RILP RIPK3 RNF114 RNF24 RSAD2 RTP4 SAA2-SAA4 SALL3 SAMD9 SAMD9L SCO2 SECTM1 SELENOK SELPLG SENP3 SERPINB4 SERPING1 SERTAD1 SETX SH2B2 SH3BP2 SHFL SLC15A3 SLC25A28 SLC30A2 SLC31A2 SLC37A1 SLC5A7 SLFN5 SNTB1 SNX6 SOCS1 SP110 SPATS2L SPOCK2 SPSB1 SQSTM1 SRCAP SRSF4 SSR3 ST3GAL2 STAT1 STAT2 STAT3 STAU1 STOM STX11 SUMO4 SYS1 TAP1 TAP2 TATDN2 TBC1D10B TBC1D9 TCL1B TEAD3 TEX44 TFPI TGFB1 TGM2 TMEM179B TMEM184B TMEM39B TMSB10 TNFAIP3 TNFAIP8 TNFRSF10A TNFRSF12A TNFSF10 TNFSF13B TOP1 TOP3B TOPAZ1 TOR1B TRAFD1 TRANK1 TRAPPC1 TRIB1 TRIM21 TRIM25 TRIM32 TRIM38 TRIM69 TRPV1 TUBA3E U2AF2 UBD UBE2L6 UBE2S UBE2Z UGGT2 UHMK1 UNC5D UQCRB USB1 USP18 VAMP3 VAMP5 VWCE WARS1 WAS WDFY1 WFDC8 XAF1 XIRP2 YIPF7 ZBP1 ZBTB9 ZC3H7B ZC3HAV1 ZCCHC14 ZDHHC1 ZFHX3 ZFP36L2 ZMYM4 ZNF217 ZNF256 ZNF382 ZNFX1

Column: pone.0317033.s002.xlsx-GO_with_Genes_high_serial_S2-Symbol
Genes (344): ABCF2 ABI1 ACAA1 ACD ADAMTSL5 ADAR ADRB2 AEN AIM2 AIMP2 ALOX5AP AMOTL2 AMY1C AOC2 APOBEC3A APOBEC3B APOBEC3G APOL1 APOL2 APOL6 ARFGAP2 ARHGEF33 ARID4B ARID5B ARL11 ARL5A ARMCX1 ASTL AVPI1 B2M BAK1 BCL9 BRSK1 BST2 BTN2A1 C1QA C1QB C1QC C4A C6orf120 CASP1 CASP8 CCL2 CCL3 CCL4 CCL8 CCND3 CCR1 CD300E CD320 CD38 CD53 CD8A CEP72 CFB CHMP5 CLIC4 CMPK2 CNGA4 CNN2 CNP CNTFR CSF1R CTAGE4 CTSZ CX3CL1 CXCL10 CXCL11 CXCL16 CXCL9 DAXX DAZAP1 DCAF7 DDIT3 DDX60 DENND2D DHX58 DOP1A DRG1 DTX3L DUOXA2 DUSP7 DUSP8 EGR1 EHD4 EIF2AK2 EPM2AIP1 ETS2 ETV7 FAAP24 FATE1 FCER1G FCN1 FERMT3 FGD2 FNDC3A FST FYTTD1 GBP1 GBP2 GBP4 GBP5 GIMAP7 GLRX GMPR GTPBP1 H2BC21 H2BC4 H3C13 H4C15 H4C4 HCAR2 HELZ2 HERC5 HERC6 HESX1 HIVEP2 HLA-F HNRNPDL HNRNPF HSH2D IDO1 IER5 IFI16 IFI27 IFI30 IFI35 IFI44 IFI44L IFI6 IFIH1 IFIT1 IFIT2 IFIT3 IFIT5 IFITM1 IFITM3 IFNA1 IFNL1 IFNL2 IL11RA IL1RN IL4I1 IL6R INO80E IRAK2 IRF1 IRF2 IRF6 IRF7 IRX3 ISG15 ISG20 JADE2 JUN KCNK5 KCNK7 KPTN KYNU LAG3 LAMP3 LAP3 LGALS9 LGMN LILRB2 LMNB1 LMO2 LMO4 LPAR6 LPIN2 MAPKAPK2 MARCKS MARK2 MED18 MESD MGAT2 MGAT3 MIA MICB MLX MMP13 MPEG1 MUC15 MX1 MX2 MYD88 MYL9 NABP1 NCOA7 NMI NOSIP NR2F1 NR3C1 NR4A3 NT5C3A NUB1 NUDT17 NUDT9 NUP93 NUPR1 OAS1 OAS2 OAS3 OASL OPN1SW OPTN OTOF P2RX2 PARP12 PARP14 PARP9 PCGF5 PDIA3 PHRF1 PI16 PIK3AP1 PLA2G1B PLAAT2 PLEK2 PLEKHA4 PLSCR1 PPA1 PPM1K PPP2R1A PRKD2 PSMA6 PSMB8 PSMB9 PSMC3 PSME2 RAB29 RAB39A RAB8B RAET1G RANGAP1 RASD1 RASGEF1B RBCK1 RBMS2 RGL1 RHOG RHOU RIGI RILP RIPK3 RNF114 RNF24 RSAD2 RTP4 SAMD9 SAMD9L SCO2 SECTM1 SELENOK SELPLG SENP3 SERPINB4 SERPING1 SERTAD1 SETX SH2B2 SH3BP2 SHFL SLC15A3 SLC25A28 SLC31A2 SLC37A1 SLFN5 SNTB1 SNX6 SOCS1 SP110 SPATS2L SPOCK2 SPSB1 SQSTM1 SRCAP SRSF4 SSR3 ST3GAL2 STAT1 STAT2 STAT3 STAU1 STOM STX11 SUMO4 SYS1 TAP1 TAP2 TATDN2 TBC1D10B TBC1D9 TCL1B TEAD3 TGFB1 TGM2 TMEM179B TMSB10 TNFAIP3 TNFAIP8 TNFRSF10A TNFRSF12A TNFSF10 TNFSF13B TOP1 TOP3B TOR1B TRAFD1 TRAPPC1 TRIB1 TRIM21 TRIM25 TRIM32 TRIM38 TRIM47 TRIM69 TRPV1 U2AF2 UBD UBE2L6 UBE2S UBE2Z UGGT2 UHMK1 USP18 VAMP3 VAMP5 VWCE WARS1 WAS WDFY1 XAF1 ZBP1 ZBTB9 ZC3H7B ZC3HAV1 ZCCHC14 ZDHHC1 ZFP36L2 ZMYM4 ZNF217 ZNF256 ZNFX1

Column: pone.0317033.s002.xlsx-high_HNO204_p05-Unnamed_2
Genes (1715): ABCA13 ABCA5 ABCC5 ABCC6 ABCD1 ABHD5 ABI2 ABL2 ABLIM3 ACAA1 ACACA ACADL ACCS ACE2 ACER3 ACHE ACOT8 ACTG1 ACTR3C ACVR2B ADAM15 ADAM17 ADCY4 ADD1 ADGB ADGRA1 ADGRA3 ADGRV1 ADH6 ADIPOR1 ADM ADRM1 ADSS2 ADTRP AEN AFDN AFTPH AGAP1 AGAP4 AGAP5 AGBL4 AGFG2 AGL AHI1 AHRR AIF1L AK7 AK8 AKAP6 AKR1B1 AKR1B10 AKT1S1 ALDH1A3 ALDH1B1 ALG11 ALKBH2 ALKBH5 ALMS1 ALOX12 ALOX12B AMN AMT AMY1C AMY2B ANAPC5 ANGEL1 ANKDD1B ANKFN1 ANKHD1 ANKMY2 ANKRD1 ANKRD18A ANKRD20A1 ANKRD26 ANKRD28 ANKRD36 ANKRD45 ANKUB1 ANKZF1 ANO3 ANXA6 ANXA9 AOX1 AP1S3 APOBEC3B APOBEC3H APOL1 APOM APPL2 APRT ARB2A ARGLU1 ARHGAP18 ARHGAP26 ARHGAP30 ARHGAP40 ARHGEF35 ARHGEF38 ARHGEF7 ARID1B ARID3A ARL14 ARL15 ARMC2 ARMC3 ARMC8 ARMC9 ARMCX6 ARMH1 ARPC5L ARPIN-AP3S2 ARRDC2 ARRDC3 ARSI ASB9 ASCC2 ASH2L ASNS ASPG ATMIN ATOH8 ATOX1 ATP1B1 ATP23 ATP2C1 ATP2C2 ATP6V0A4 ATP6V1C2 ATP7B ATP8A2 ATP8B1 ATP8B2 ATP8B4 ATR ATRN ATXN1L ATXN2L ATXN3 ATXN7 ATXN7L1 AUTS2 AVPI1 AVPR1A B3GNT4 B3GNT5 B3GNT6 B3GNT8 BAK1 BANP BATF BBIP1 BBS2 BBS4 BBS9 BCAP31 BCAS3 BCKDHA BCKDHB BCL11A BCL2A1 BCO2 BDKRB1 BDKRB2 BEND5 BEST4 BICD1 BICRA BID BLOC1S2 BLOC1S5 BLTP1 BMAL2 BMP1 BMP2 BNIPL BPIFB4 BPNT2 BRF2 BRIX1 BRPF3 BRWD1 BTBD7 BTG4 C10orf62 C10orf67 C11orf16 C11orf71 C12orf43 C1GALT1C1L C1QTNF3 C1orf87 C21orf58 C2CD5 C2orf66 C2orf81 C5orf15 C6orf118 C6orf136 C9orf72 CABCOCO1 CALHM5 CALML4 CAMK2N1 CAMK4 CANT1 CAPN14 CAPN15 CAPN7 CAPN8 CAPS2 CAPSL CARD8 CARHSP1 CASP8 CATSPERE CAVIN1 CBLB CBX4 CC2D2A CCDC13 CCDC138 CCDC14 CCDC146 CCDC148 CCDC152 CCDC169-SOHLH2 CCDC170 CCDC178 CCDC180 CCDC190 CCDC191 CCDC30 CCDC39 CCDC62 CCDC68 CCDC74A CCDC74B CCDC81 CCDC82 CCL5 CCN1 CCND2 CCNE1 CCNG2 CCNH CCNK CCNL2 CCP110 CCZ1B CD68 CD74 CD93 CDC16 CDC42EP5 CDC42SE1 CDC73 CDCA4 CDH26 CDHR3 CDK12 CDK9 CDKL3 CDKL5 CDKN1A CDKN2B CDR2L CEACAM19 CEACAM5 CENPA CEP43 CEP83 CEP95 CERS3 CES4A CETN2 CFAP100 CFAP107 CFAP157 CFAP20 CFAP206 CFAP221 CFAP276 CFAP43 CFAP44 CFAP47 CFAP54 CFAP57 CFAP58 CFAP65 CFAP70 CFAP74 CFAP96 CGRRF1 CHAC1 CHDH CHKB CHL1 CHMP1A CHMP1B CHMP7 CHPF CHST9 CIBAR2 CIMAP2 CIMAP3 CIMIP1 CIPC CISD2 CKAP2 CKAP4 CKLF-CMTM1 CKM CLBA1 CLCA4 CLDN7 CLEC2B CLHC1 CLIC3 CLIC4 CLMN CLPX CLTB CMKLR2 CMTM1 CNGA1 CNN1 CNTLN CNTN4 CNTRL COA7 COASY COG5 COL21A1 COL28A1 COL4A6 COL9A2 COLEC10 COMMD2 COMMD5 COPE COQ4 CORO1A COX7A1 COXFA4L3 CPAP CPLANE1 CPVL CRB3 CREB5 CREBZF CRELD1 CREM CRIP1 CRLF2 CRYBG2 CSPP1 CSRNP1 CST6 CSTPP1 CTHRC1 CTSC CTSF CTTNBP2NL CUTA CXCL14 CXCL8 CYBRD1 CYP26A1 CYP2D6 CYP4F12 CYSRT1 DAPK1 DCAF8 DCDC1 DCDC2B DCHS1 DCLK1 DCLRE1B DCLRE1C DCP1B DCTN3 DCUN1D1 DCUN1D5 DDAH1 DDB2 DDHD1 DDX10 DDX11 DDX17 DDX23 DDX42 DENND11 DENND1A DENND6B DGAT2 DGUOK DHDDS DHRS3 DHRSX DHX35 DIXDC1 DLEC1 DMGDH DMXL1 DMXL2 DNAAF1 DNAAF9 DNAH1 DNAH10 DNAH11 DNAH12 DNAH3 DNAH5 DNAH6 DNAH7 DNAI1 DNAJA3 DNAJA4 DNAJB4 DNAJC1 DNAL1 DNASE1L1 DNASE1L2 DNHD1 DOP1A DPCD DPH7 DPM2 DPYD DRC1 DRC10 DRC11 DRC12 DRC2 DRC3 DRC4 DRC8 DROSHA DSC1 DSEL DSTN DTNBP1 DTX4 DUOXA2 DUSP16 DUSP3 DUSP4 DUSP5 DUSP7 DUSP8 DYDC2 DYNC1I1 DYNC2H1 DYNC2LI1 DYNLRB2 DYNLT2 DYNLT5 DZIP1L DZIP3 EBAG9 EBLN2 ECHDC2 EDF1 EDN1 EED EFCAB10 EFCC1 EFHB EFHC1 EFNB1 EFTUD2 EHD4 EID3 EIF3C EIF4A3 EIF4EBP3 ELK3 ELOVL7 ELP2 EMB EML6 ENAH ENDOD1 ENKUR ENO4 EPB41 EPC2 EPCAM EPM2A EPS8L2 ERCC5 ERICH3 ERMP1 ESPL1 ESRRG ETFA ETNK1 EVC2 EVI5 EXOC3L1 EXOC4 EXOC8 EXOSC5 EXTL2 EYA1 F2RL1 F3 FAAP24 FABP6 FAM124A FAM13A FAM13B FAM168B FAM184B FAM216B FAM221B FAM234B FAM241B FAM3D FAM47E FAM81B FAM86B1 FANK1 FAP FAT1 FBH1 FBLN2 FBXL13 FBXL16 FBXO28 FBXO32 FBXO41 FBXW10B FBXW11 FBXW2 FBXW5 FBXW7 FCSK FEM1C FER1L5 FER1L6 FGD2 FGF12 FHAD1 FHIP2A FHL2 FIBP FILIP1 FITM2 FKBP10 FKBP1B FLACC1 FMC1-LUC7L2 FMN1 FMO3 FN1 FOXC2 FOXD4L4 FOXO3B FRAT1 FREM1 FRMD3 FRMD4B FRMPD2 FSD1L FUBP1 FUT3 FUT6 FYB1 FYRD1 FZR1 GABRR1 GALK1 GALNT5 GALT GATA3 GBP2 GCNT3 GCOM1 GDE1 GDF15 GDF7 GDF9 GEMIN4 GFOD1 GFPT2 GGNBP2 GIPC1 GJB3 GJB5 GLB1L2 GLS GLTP GMEB2 GMPPA GNA15 GNAI2 GNB1L GNE GOLGA6L9 GOLGA7B GOLGA8A GOLGA8B GOLGA8R GOLIM4 GP6 GPATCH2 GPATCH2L GPC1 GPC4 GPNMB GPR108 GPR143 GPR153 GPR15LG GPR176 GPR183 GPR20 GPR37L1 GPRC5A GPRC5D GRM7 GRTP1 GSAP GSDMA GSDMC GSE1 GSN GSTA2 GSTM2 GTF3C2 GTPBP10 GTPBP6 GULP1 GXYLT2 H2AC19 H2AC25 H2AC6 H2AZ1 H2BC3 H2BC9 H3C10 H4C13 H4C6 HACD1 HACD2 HACL2 HAPLN3 HARS2 HCAR3 HCCS HCN2 HCN4 HDAC6 HEATR6 HEBP1 HELB HERC4 HES5 HGSNAT HHATL HHEX HHLA2 HIC1 HIC2 HIPK1 HIPK3 HIVEP3 HMGXB3 HMOX1 HNRNPH1 HOATZ HOMER3 HOMEZ HOOK1 HORMAD1 HORMAD2 HPS4 HPS6 HPSE HSD17B3 HSPB8 HSPE1-MOB4 HTRA1 HUS1 HYAL1 HYDIN IBA57 ICA1L ID1 ID2 ID3 IDO1 IDO2 IER3 IER5 IFNGR2 IFT122 IFT172 IFT25 IFT38 IFT54 IFT74 IFT81 IGFBP6 IGHMBP2 IGSF10 IGSF5 IKBIP IKZF5 IL10RB IL12RB2 IL17RC IL1A IL1RN IL20RB IL33R IL5RA IL7R IMMP2L ING1 INPP5A INPP5F INPP5K INTS6 INTU IQUB IRS4 IRX5 IRX6 ISG20 ITFG1 ITGB3 ITPKC IVL JADE1 JOSD2 JUNB KAT5 KATNAL2 KATNIP KAZALD1 KCNC3 KCNG1 KCNJ18 KCNK6 KCNK7 KCNS1 KCTD20 KCTD3 KCTD5 KDM1B KHDC4 KIAA0319 KIAA0825 KIAA2012 KICS2 KIF14 KIF24 KIF27 KIF2A KIF5C KIF9 KIFC3 KIRREL1 KIZ KLC1 KLF6 KLHL6 KLK7 KLRD1 KNL1 KNTC1 KPNA3 KRABD3 KRT13 KRT14 KRT23 KRT3 KRT6B KRT6C KRT76 KRT80 KYAT1 KYNU L3HYPDH L3MBTL3 LAD1 LAMA2 LCAT LDAF1 LDHB LDLRAD4 LEF1 LEKR1 LENG8 LGALS7 LGALS7B LHFPL1 LIMS3 LIPE LIPH LIPJ LMAN1 LMF1 LONRF2 LPCAT1 LRATD1 LRBA LRGUK LRIF1 LRRC28 LRRC41 LRRC43 LRRC49 LRRC74B LRRC8A LRRC8D LRRIQ1 LSG1 LUC7L LY6D LY6G5B LY75 LYPD3 LYSMD1 MACF1 MAEA MAFF MAGT1 MAIP1 MAL MAP1B MAP1LC3B MAP2K6 MAP3K10 MAP3K19 MAP3K6 MAP4K5 MAP9 MAPK1 MAPK13 MAPK15 MAPK8IP3 MAPRE3 MARK1 MB21D2 MBNL1 MCM4 MDFI MECP2 MED18 MED24 MED25 MED26 MEIS1 MEOX1 METRNL METTL15 METTL17 METTL3 METTL8 MFSD2A MFSD6 MGAT4D MICB MICU1 MINDY4 MIPEP MISFA MKNK2 MKS1 MMEL1 MMP11 MMP13 MMP28 MN1 MNAT1 MNS1 MOB3C MOK MON2 MORN1 MORN2 MPL MPPE1 MPRIP MPZL1 MRE11 MREG MROH6 MRPL19 MRPL34 MRPL41 MRPL44 MRPS18A MRPS31 MSL3 MSRA MSRB1 MT2A MTF2 MTFMT MTHFSD MTMR4 MTO1 MUC1 MUC15 MUC22 MXD1 MYDGF MYEF2 MYLK MYO1B MYO5C MYRFL MYSM1 N4BP3 NABP1 NACA2 NAGK NAMPT NAP1L5 NAPB NBEA NBPF1 NBPF11 NBPF12 NBPF15 NBPF20 NBPF3 NBPF9 NCAPG2 NCBP3 NCCRP1 NCMAP NDRG2 NDUFAF3 NDUFAF7 NDUFB11 NDUFB7 NDUFS7 NECAP1 NECAP2 NECTIN4 NEDD1 NEIL2 NEK10 NEK11 NEK5 NFATC2 NHLRC3 NIBAN2 NICN1 NIP7 NKIRAS1 NKIRAS2 NKTR NMNAT1 NMU NNT NOCT NOSIP NPIPA1 NPIPB13 NPIPB3 NPIPB4 NPR3 NPSR1 NPTN NPTX2 NQO1 NQO2 NR4A1 NRBP2 NRDC NRTN NSF NSG1 NSMCE4A NSUN7 NT5C2 NT5E NTAN1 NTN5 NTNG1 NTS NUCB2 NUCKS1 NUDT13 NUDT6 NUP214 NUP50 NUP85 NUTM2A NXF2 NXF2B OBSCN OCLN ODAD4 ODF2 ODF2L OMG OPA3 OPN3 OPRL1 OSBPL11 OSBPL1A OSBPL5 OSTM1 OTOP3 OTUD1 OTUD4 OVGP1 OVOL1 OVOL2 OXA1L OXLD1 OXSM OXSR1 P2RY4 PACC1 PACRG PALS1 PAN3 PAQR3 PARK7 PARM1 PARP11 PARVA PCDHA9 PCDHB15 PCDHGB2 PCDHGB7 PCM1 PCMTD2 PCNP PCNX4 PCOLCE2 PCP2 PDCL PDE6D PDE7A PDLIM2 PDLIM5 PDP1 PEBP1 PECR PEX3 PGBD2 PGF PGM2L1 PHC1 PHF10 PHGDH PHLDA1 PHLPP1 PHTF1 PHYKPL PI4K2A PIAS3 PIAS4 PIGG PIGL PIH1D2 PIK3IP1 PIM1 PIP PITPNC1 PJVK PKD1L3 PKIB PKIG PLA2G4B PLAAT1 PLAUR PLBD1 PLCE1 PLCH1 PLEKHA1 PLEKHA2 PLEKHA5 PLEKHG7 PLEKHH3 PLEKHM1 PLEKHM2 PLEKHM3 PLEKHS1 PLK2 PLPBP PLPP6 PLSCR4 PLXDC1 PMAIP1 PNPO POFUT2 POLA2 POLG POLI POLQ POLR1A POLR1G POLR2C POLR2L POMT1 POPDC2 POU2AF1 POU2F3 POU5F1 POU5F2 PPARG PPCDC PPFIA3 PPIAL4G PPIB PPIP5K1 PPP1R27 PPP1R8 PPP2CA PPP2R3A PPP5C PRDM2 PREB PRICKLE2 PRKAR2B PRKCE PRKDC PRMT2 PRMT7 PROCA1 PRPF38B PRPF39 PRPF4 PRPS1 PRRX2 PRSS12 PRSS8 PRUNE2 PSAPL1 PSMD5 PSMD9 PTAFR PTAR1 PTK6 PTPN3 PTPRG PTPRM PURA PVR PYGL PZP QRICH2 RAB10 RAB1A RAB22A RAB29 RAB32 RAB3B RAB42 RAB43 RAB6A RAB8B RABAC1 RABGEF1 RABL2B RAET1L RALGAPA1 RALGAPB RALGPS1 RAP2A RAP2B RASD2 RASEF RASGEF1B RBBP5 RBBP8 RBM24 RBM25 RBM26 RBM27 RBM41 RBM42 RBM7 RBMX RC3H1 RCAN3 RCBTB1 RCC1 RCE1 RDH13 REEP3 REEP5 REPS1 REXO4 RFC2 RFC3 RGMB RGPD1 RGS2 RGS22 RHOD RHOG RHOXF1 RIBC1 RIC3 RIMKLB RIOK3 RIOX1 RIPK2 RLF RNASE1 RNASEL RND1 RND3 RNF122 RNF139 RNF144B RNF149 RNF150 RNF225 RNF39 RNF4 RNPC3 RP1 RPAIN RPE65 RPIA RPL10 RPL10A RPL13A RPL18 RPL23 RPL23A RPL26 RPL31 RPL4 RPL7 RPL8 RPP25 RPP25L RPS11 RPS24 RPS6KA3 RPTN RRAS RRP8 RRS1 RSPH10B2 RTTN RXFP4 S100A14 S100P SAC3D1 SACK1D SACK1G SACK1H SAMD1 SANBR SAP30L SAT2 SATB1 SAXO6 SBNO2 SCAPER SCMH1 SCN2B SCO2 SDCBP2 SDCCAG8 SDF2 SDHAF2 SDSL SEC14L1 SEC24B SEC61A1 SECISBP2L SEL1L SELENOS SELP SEMA4F SEMA6A SEMG2 SERPINB11 SERPINB2 SERPINB3 SERPINE2 SERPINI2 SERTAD1 SERTAD4 SESN1 SESN2 SFMBT1 SFPQ SFT2D1 SFXN3 SFXN5 SGO1 SH2B3 SH3RF3 SH3TC2 SHC2 SHISA8 SHPRH SHTN1 SIX1 SLAMF7 SLC10A6 SLC13A5 SLC16A14 SLC16A3 SLC1A2 SLC20A1 SLC25A18 SLC26A9 SLC27A2 SLC29A2 SLC2A4 SLC30A2 SLC31A2 SLC34A2 SLC35E4 SLC35F6 SLC37A2 SLC38A11 SLC38A6 SLC38A9 SLC46A2 SLC5A1 SLC6A14 SLC6A6 SLC9B1 SLCO4A1 SLF2 SLX4 SLX4IP SMAD2 SMAGP SMARCAL1 SMARCD1 SMARCE1 SMC4 SMCO4 SMIM10L1 SMIM17 SMIM19 SMIM34 SMIM5 SMYD3 SNCAIP SNED1 SNTA1 SNTN SNX12 SNX18 SOAT1 SOBP SOCS6 SOCS7 SOS1 SOWAHA SOWAHB SOWAHC SOX6 SOX8 SP140 SP4 SPA17 SPAG16 SPAG8 SPATA17 SPATA18 SPATA2L SPATA6 SPATA6L SPATS1 SPG7 SPHK1 SPICE1 SPIN3 SPOPL SQOR SQSTM1 SRD5A3 SREK1 SRPX2 SRRM5 SRSF11 SRSF9 SRXN1 SSB SSC5D SSUH2 ST14 ST3GAL4 STAP2 STBD1 STEAP3 STEAP4 STIM2 STK11IP STK36 STK38L STRC STRN STRN3 STT3B STX19 STX3 SUDS3 SUGP2 SUMO4 SUPT20H SUPT4H1 SURF4 SWAP70 SYCE1L SYNE1 SYT7 TACR2 TAF1 TAF13 TAF1D TALDO1 TANK TAOK3 TARBP1 TARDBP TAS2R13 TAS2R14 TAS2R19 TAS2R20 TAS2R3 TAS2R30 TAS2R4 TAS2R50 TAS2R8 TASP1 TAT TAX1BP1 TAX1BP3 TBC1D14 TBC1D2 TBC1D3 TBC1D30 TBC1D8 TBC1D9B TBCA TBCK TC2N TCERG1 TCF7L1 TCIRG1 TCTN1 TCTN2 TCTN3 TEDC2 TEKT1 TENT5B TEX9 TFAP4 TFDP1 TFF1 TG TGFA TGFBR2 THAP1 THAP10 THAP8 THEM5 THEM6 THEMIS2 THG1L THSD1 THSD4 THSD7A TIA1 TICAM1 TIMM22 TIMP2 TLE1 TLE2 TLL2 TM2D2 TMBIM1 TMBIM6 TMC5 TMC7 TMCC3 TMED2 TMED8 TMEM120A TMEM129 TMEM160 TMEM178A TMEM184A TMEM187 TMEM220 TMEM232 TMEM43 TMEM47 TMEM54 TMEM63C TMEM79 TMTC4 TMX1 TMX3 TNFRSF10D TNFRSF12A TNFRSF19 TNFRSF6B TNFSF18 TNNT1 TNPO1 TNPO2 TNRC6A TNRC6C TOGARAM1 TOGARAM2 TOP2B TOPORS TOR1AIP2 TP53BP1 TP53INP1 TP73 TPD52L2 TPGS1 TPGS2 TPM4 TPP2 TPRG1 TPRN TRA2A TRAPPC9 TRIB2 TRIM16 TRIM36 TRIM37 TRIM72 TRIP10 TRPC4AP TRPV3 TSC1 TSC22D2 TSC22D4 TSG101 TSGA10 TSNAXIP1 TSPOAP1 TSPYL4 TSSK1B TST TTC12 TTC22 TTC31 TTC32 TTC36 TTC39A TTC39C TTC5 TTL TTLL12 TTLL3 TTLL5 TTLL6 TTLL7 TTLL9 TUBB2A TUBB4A TUBD1 TUBG2 TUBGCP3 TUFT1 TWF2 TWSG1 TXLNB TXNDC15 TXNRD1 U2SURP UACA UBAC1 UBC UBE2D3 UBE2G1 UBE2J2 UBN2 UBR3 UBXN10 UBXN8 UGT1A3 UGT1A4 UGT1A5 ULK4 UNC119B UNC13C UPK1B UPK3BL1 UQCRHL URGCP-MRPS24 USE1 USH1G USP33 USP53 USP6NL USP8 UTP25 UTP3 VASN VAV3 VCAN VCPKMT VEGFC VIPAS39 VMO1 VPS13A VPS13C VPS16 VPS18 VPS33A VPS4B VPS72 VSIR VWA3A WDR19 WDR27 WDR35 WDR49 WDR90 WHRN WNT11 WNT4 WSB1 WSB2 WWOX XG XPO1 XPO5 XRCC6 XRN2 YIPF2 YIPF3 YJU2B YTHDF2 YWHAH ZBBX ZBED3 ZBTB20 ZBTB40 ZBTB46 ZCWPW2 ZDHHC11B ZDHHC3 ZFP1 ZFP2 ZGRF1 ZHX3 ZMAT1 ZMYM2 ZMYM4 ZMYM5 ZNF10 ZNF124 ZNF140 ZNF143 ZNF182 ZNF222 ZNF250 ZNF251 ZNF266 ZNF267 ZNF274 ZNF28 ZNF280D ZNF334 ZNF337 ZNF397 ZNF425 ZNF426 ZNF43 ZNF431 ZNF441 ZNF445 ZNF449 ZNF474 ZNF486 ZNF534 ZNF556 ZNF568 ZNF579 ZNF584 ZNF589 ZNF613 ZNF638 ZNF664 ZNF680 ZNF695 ZNF70 ZNF710 ZNF717 ZNF732 ZNF736 ZNF75D ZNF784 ZNF786 ZNF791 ZNF862 ZNF875 ZNF880 ZNF91 ZNHIT3 ZRANB2 ZRSR2 ZSCAN22 ZSCAN31 ZSWIM4 ZYG11B

Column: pone.0317033.s002.xlsx-GO_with_Genes_up_HNO204-Symbol
Genes (765): ABCD1 ABHD5 ABL2 ABLIM3 ACAA1 ACE2 ACER3 ACHE ACOT8 ACTG1 ADAM15 ADAM17 ADGRA1 ADIPOR1 ADM ADRM1 ADTRP AEN AFTPH AGFG2 AHRR AIF1L AKR1B1 AKR1B10 AKT1S1 ALDH1A3 ALDH1B1 ALG11 ALOX12 ALOX12B AMN ANKRD1 ANO3 ANXA6 ANXA9 AOX1 AP1S3 APOBEC3B APOBEC3H APOL1 APRT ARHGAP30 ARHGAP40 ARID3A ARL14 ARMC8 ARMCX6 ARPC5L ARRDC2 ARRDC3 ARSI ASCC2 ASH2L ASPG ATMIN ATOH8 ATOX1 ATP1B1 ATP8A2 ATP8B1 ATXN3 AVPI1 AVPR1A B3GNT4 B3GNT6 B3GNT8 BAK1 BANP BATF BCAP31 BCL2A1 BDKRB1 BDKRB2 BICRA BID BLOC1S2 BLOC1S5 BMAL2 BMP1 BMP2 BNIPL BRF2 BRIX1 C12orf43 CALHM5 CAMK2N1 CAMK4 CANT1 CAPN14 CAPN15 CARHSP1 CAVIN1 CBX4 CCDC62 CCDC68 CCL5 CCN1 CCND2 CCNE1 CCNG2 CCZ1B CD68 CDC42EP5 CDC42SE1 CDC73 CDCA4 CDKL3 CDKL5 CDKN1A CDKN2B CEACAM5 CENPA CERS3 CGRRF1 CHAC1 CHMP1A CHMP1B CHMP7 CHPF CISD2 CKAP2 CKAP4 CKM CLCA4 CLDN7 CLEC2B CLIC3 CLIC4 CLPX CLTB CMKLR2 CMTM1 CNGA1 CNN1 COA7 COLEC10 COMMD5 COPE CORO1A COXFA4L3 CRB3 CREB5 CRLF2 CSRNP1 CST6 CTSC CTSF CTTNBP2NL CXCL14 CXCL8 CYBRD1 CYP2D6 CYSRT1 DCLRE1C DCUN1D1 DCUN1D5 DDX10 DDX23 DGAT2 DHRS3 DHRSX DHX35 DNAJA3 DNAJB4 DNAJC1 DNASE1L1 DNASE1L2 DSC1 DSEL DUOXA2 DUSP16 DUSP3 DUSP4 DUSP5 DUSP7 DUSP8 EBAG9 EDF1 EDN1 EED EFNB1 EHD4 EIF4A3 ELOVL7 ENDOD1 EPB41 EPC2 EPS8L2 ERMP1 ESPL1 ETFA EVC2 EXOC3L1 EXOC8 EXOSC5 F2RL1 F3 FAAP24 FAM234B FAM3D FAP FAT1 FBLN2 FBXL16 FBXO28 FBXO32 FBXO41 FBXW11 FBXW5 FBXW7 FCSK FEM1C FER1L6 FGD2 FGF12 FHL2 FITM2 FKBP10 FKBP1B FN1 FOXC2 FRAT1 FREM1 FRMD3 FRMD4B FUT3 FUT6 FYB1 FZR1 GABRR1 GALK1 GALNT5 GATA3 GBP2 GCNT3 GDE1 GDF15 GDF7 GDF9 GEMIN4 GFPT2 GIPC1 GJB3 GJB5 GLS GLTP GMEB2 GMPPA GNA15 GNAI2 GNB1L GNE GOLGA7B GOLIM4 GPC1 GPNMB GPR143 GPR15LG GPR176 GPR183 GPR20 GPR37L1 GPRC5A GPRC5D GSDMA GSDMC GSN GTPBP10 GTPBP6 GULP1 H2AC19 H2AC25 H2AC6 H2BC3 H2BC9 H3C10 H4C13 H4C6 HACD1 HACD2 HACL2 HAPLN3 HCAR3 HCCS HCN2 HCN4 HEBP1 HES5 HHEX HIC1 HIC2 HMOX1 HOMER3 HOMEZ HORMAD2 HPS6 HPSE HSPB8 HTRA1 HUS1 HYAL1 ID1 ID2 ID3 IDO1 IDO2 IER3 IER5 IFNGR2 IGFBP6 IGSF5 IKBIP IL10RB IL12RB2 IL17RC IL1A IL1RN IL20RB IL33R IL7R ING1 INPP5A INPP5F INPP5K INTS6 IRS4 IRX5 ISG20 ITFG1 ITGB3 ITPKC IVL JOSD2 JUNB KAT5 KAZALD1 KCNC3 KCNG1 KCNJ18 KCNK6 KCNK7 KCNS1 KCTD20 KCTD3 KCTD5 KIF14 KIF5C KIFC3 KIRREL1 KLF6 KLK7 KLRD1 KRT13 KRT14 KRT23 KRT3 KRT6B KRT6C KRT76 KRT80 KYAT1 KYNU L3MBTL3 LAD1 LAMA2 LCAT LDAF1 LIPH LMF1 LPCAT1 LRIF1 LRRC41 LRRC8A LRRC8D LY6D LYPD3 LYSMD1 MAEA MAFF MAGT1 MAIP1 MAL MAP1LC3B MAP3K10 MAP4K5 MAPK1 MAPK13 MARK1 MB21D2 MCM4 MDFI MEOX1 METRNL MICB MKNK2 MMEL1 MMP13 MMP28 MPRIP MPZL1 MREG MRPL19 MRPL34 MRPL41 MRPL44 MRPS18A MSRB1 MT2A MTF2 MTFMT MTO1 MUC15 MXD1 MYDGF MYRFL N4BP3 NABP1 NAGK NAMPT NAP1L5 NCCRP1 NCMAP NDRG2 NDUFB11 NDUFB7 NDUFS7 NECAP1 NECAP2 NECTIN4 NEDD1 NIBAN2 NIP7 NKIRAS1 NKIRAS2 NMNAT1 NMU NOCT NOSIP NPR3 NPSR1 NPTX2 NQO2 NR4A1 NRTN NSF NSG1 NT5C2 NT5E NTAN1 NXF2B OCLN OPA3 OPN3 OSBPL11 OSTM1 OTOP3 OVOL1 OVOL2 OXSM OXSR1 PACC1 PALS1 PAQR3 PCNP PCOLCE2 PDCL PDE6D PDLIM2 PDLIM5 PDP1 PGF PHLDA1 PI4K2A PIK3IP1 PIM1 PIP PITPNC1 PLA2G4B PLAUR PLBD1 PLEKHA1 PLEKHA2 PLEKHH3 PLEKHM1 PLEKHM2 PLK2 PLPBP PLPP6 PMAIP1 PNPO POLR1G POLR2C POLR2L POPDC2 POU2F3 PPARG PPCDC PPFIA3 PPIAL4G PPIB PPP1R27 PPP1R8 PPP2CA PRPF4 PRSS8 PSAPL1 PSMD5 PSMD9 PTAFR PTK6 PVR PYGL QRICH2 RAB10 RAB1A RAB22A RAB29 RAB32 RAB42 RAB43 RAB6A RAB8B RABAC1 RABGEF1 RAET1L RAP2A RAP2B RASD2 RASEF RASGEF1B RBBP5 RBBP8 RBM27 RBM42 RBM7 RCC1 RCE1 RDH13 REEP3 REXO4 RFC2 RGPD1 RGS2 RHOD RHOG RIOK3 RIOX1 RIPK2 RLF RNASE1 RNASEL RND1 RND3 RNF122 RNF139 RNF144B RNF149 RNF150 RNF4 RPIA RPP25 RPS6KA3 RPTN RRAS RRP8 RRS1 S100A14 S100P SAC3D1 SACK1D SACK1G SACK1H SAP30L SBNO2 SCN2B SCO2 SDCBP2 SDF2 SDHAF2 SDSL SEC61A1 SEL1L SELENOS SEMA4F SEMG2 SERPINB11 SERPINB2 SERPINB3 SERPINE2 SERTAD1 SESN2 SFT2D1 SGO1 SH2B3 SH3TC2 SHISA8 SLAMF7 SLC10A6 SLC13A5 SLC16A14 SLC16A3 SLC1A2 SLC25A18 SLC26A9 SLC2A4 SLC30A2 SLC31A2 SLC35E4 SLC35F6 SLC37A2 SLC38A9 SLC46A2 SLC5A1 SLC6A14 SLC9B1 SLCO4A1 SMAGP SNX12 SNX18 SOCS6 SOX8 SP140 SPHK1 SQOR SQSTM1 SRD5A3 SRPX2 SRSF9 SRXN1 SSC5D SSUH2 ST14 ST3GAL4 STAP2 STBD1 STEAP4 STK38L STRN STRN3 STT3B STX19 STX3 SUPT4H1 SURF4 SWAP70 SYCE1L SYT7 TACR2 TAF13 TALDO1 TANK TAOK3 TAT TAX1BP3 TBC1D14 TBC1D2 TBC1D30 TCIRG1 TEDC2 TFAP4 TFF1 TG TGFA TGFBR2 THAP1 THEM5 THEMIS2 THG1L THSD7A TICAM1 TIMM22 TIMP2 TLE1 TLL2 TMBIM1 TMC7 TMCC3 TMED2 TMEM120A TMEM129 TMEM184A TMEM187 TMEM43 TMEM63C TMEM79 TMX1 TNFRSF10D TNFRSF12A TNFRSF6B TNFSF18 TNNT1 TNPO1 TOPORS TOR1AIP2 TPGS1 TPM4 TPRN TRA2A TRIM16 TRIM36 TRIM72 TRIP10 TRPC4AP TRPV3 TSC22D2 TSC22D4 TSG101 TST TTC36 TTL TTLL12 TUBB2A TUBB4A TUBD1 TUFT1 TWF2 TWSG1 TXNDC15 UBC UBE2D3 UBE2G1 UBE2J2 UBXN8 UNC13C UPK1B UQCRHL USE1 USH1G USP53 USP6NL UTP3 VASN VCPKMT VEGFC VIPAS39 VMO1 VPS16 VPS18 VPS33A VPS4B VPS72 VSIR WNT4 WSB2 XG XPO1 XRCC6 YIPF2 YIPF3 YTHDF2 ZBTB46 ZDHHC3 ZNF140 ZNF143 ZNF274 ZNF425 ZNF431 ZNF486 ZNF568 ZNF613 ZNF784 ZNHIT3 ZRSR2 ZSWIM4 ZYG11B
